Paper: PMC11380048
Gene lists read by software from the paper's tables and supplementary files (Rummagene). Names were converted to human gene symbols, whatever the organism studied; row order is not kept.

Column: CTM2-14-e1774-s001.docx-2-Gene
Genes (26): AUTS2, BAIAP2L1, DAPK1, DNAJC19, FITM2, GBP1, GUCD1, HMCES, IPO11, LPAR2, OSBP, PATL1, PIM1, POLD3, PPIC, PPP3CA, PRR14L, RAD17, RELT, SCAMP1, SLC12A7, SYNE2, TESK1, TMEM41A, TMEM9B, UBLCP1
